Paper: PMC11624609
Source: Rummagene, which extracts columns of genes from supplementary tables. Genes are given as human symbols even where the study used another organism, and not in the table's order.

Column: mbrc-14-93-s002.xlsx-Sheet1-Table_S1
Genes (1185): A2ML1 ABCA12 ABCA3 ABCA6 ABCA8 ABCB1 ABI3BP ABL2 ABLIM3 ACACB ACAN ACKR1 ACOT7 ACOX3 ACP3 ACP5 ACVR1C ADA ADAM12 ADAM8 ADAMDEC1 ADAMTS12 ADAMTS14 ADAMTS2 ADAMTS6 ADAMTS7 ADCY2 ADCY6 ADGRB2 ADGRD1 ADGRE2 ADGRF1 ADGRG6 ADH7 ADRA2A ADTRP AGFG2 AGR2 AGRN AIF1L AIM2 AK9 AKAP12 AKAP6 ALDH1L1 ALDH3A1 ALDH3B1 ALDH6A1 ALPK2 AMIGO1 AMIGO2 AMOT AMTN ANK2 ANK3 ANKRD35 ANLN ANO1 ANXA1 ANXA9 AOX1 APBA2 APBB1 APCDD1L APLN APOBEC3B APOC1 APOD APOE APOL1 AQP1 AQP3 AQP9 AR ARFGEF3 ARHGAP11A ARHGAP20 ARHGAP40 ARHGAP6 ARHGEF10L ARRB1 ARSI ARSJ ARTN ASF1B ASPG ASPM ASPN ATAD2 ATOH8 ATP10B ATP12A ATP13A4 ATP6V0A4 ATP7B ATP8A1 ATP8B3 AURKA AURKB AZGP1 B3GNT7 B4GALNT1 BAG2 BARX2 BATF2 BCAS1 BCAT1 BCKDHB BEND6 BEND7 BEX4 BGN BICDL2 BIRC5 BLACAT1 BLM BLNK BMP1 BNC1 BNIPL BOC BRCA1 BRCA2 BRIP1 BST2 BUB1 BUB1B C10orf143 C12orf75 C15orf62 C18orf54 C1orf116 C1orf210 C6orf141 CA13 CAB39L CADM1 CAMK2N2 CAPN14 CAPN5 CAPS CASQ2 CAV1 CAVIN2 CBX2 CBX7 CCDC125 CCDC150 CCDC69 CCL18 CCL19 CCL20 CCL21 CCL28 CCN5 CCNA2 CCNB1 CCNB2 CCNE1 CCNF CCNG2 CD109 CD164L2 CD1C CD200R1 CD24 CD276 CD300E CD300LF CD70 CDC20 CDC25B CDC25C CDC45 CDC6 CDCA2 CDCA3 CDCA4 CDCA5 CDCA8 CDH11 CDH24 CDH26 CDH3 CDK1 CDKN3 CDON CDT1 CEACAM1 CEACAM5 CEACAM6 CEACAM7 CELF2 CELSR3 CENPA CENPE CENPF CENPI CENPL CENPM CENPN CEP55 CERCAM CFD CGAS CGN CGNL1 CH25H CHDH CHEK1 CHIT1 CHL1 CHPT1 CHST11 CHST2 CHTF18 CIP2A CITED2 CKAP2L CKS1B CKS2 CLCA4 CLCN4 CLDN23 CLEC10A CLEC12A CLEC4E CLEC7A CLIC3 CLIC5 CLIC6 CLMB CLSPN CLU CMPK2 CMYA5 CNFN CNGB1 COBL COL11A1 COL12A1 COL13A1 COL14A1 COL16A1 COL1A1 COL1A2 COL22A1 COL24A1 COL27A1 COL28A1 COL3A1 COL4A1 COL4A2 COL4A5 COL4A6 COL5A1 COL5A2 COL5A3 COL6A1 COL6A3 COL7A1 COL8A1 COLGALT1 COX6B2 COX7A1 COXFA4L3 CPEB3 CPNE7 CPXM1 CRACDL CRACR2B CRCT1 CREG2 CRNN CRYL1 CSMD2 CSPG4 CSTA CSTB CTHRC1 CTSC CTSV CTTNBP2 CX3CR1 CXCL10 CXCL11 CXCL12 CXCL17 CXCL5 CXCL8 CXCL9 CXCR2 CXXC5 CYP1B1 CYP27B1 CYP27C1 CYP2C18 CYP2E1 CYP2J2 CYP3A5 CYP4B1 CYP4F12 CYP4X1 CYSLTR1 CYSRT1 DAGLA DCBLD1 DCBLD2 DCLK1 DDIAS DDX60 DDX60L DEGS2 DEPDC1 DEPDC1B DEPTOR DES DGAT2 DGKI DHRS9 DIAPH3 DIO2 DKK1 DLGAP5 DLX5 DMD DNA2 DNAH17 DNALI1 DNMT3B DPF1 DPT DSCC1 DSG2 DTL DUOX1 DUSP5 DUSP9 E2F1 E2F7 ECHDC2 ECM1 ECT2 EDNRB EEF1AKMT4 EFHD1 EFNB1 EGFL6 EHD3 EHF EIF4E3 EIF5A2 ELAPOR1 ELF3 ELF4 ELFN1 ELN EMCN EME1 EMP1 ENDOU ENO2 ENPEP ENPP4 EPB41L4A EPHB2 EPHX2 EPHX3 EPS8L1 EPS8L2 EPSTI1 ERFE ERVMER34-1 ESCO2 ESM1 EVA1A EVA1C EVPL EXO1 EXT1 EYA2 F2RL2 FA2H FAAP24 FADD FADS1 FADS2 FADS3 FAM107A FAM111B FAM149A FAM174B FAM221A FAM3B FAM3D FAM89A FANCB FANCI FAP FAXDC2 FBN2 FBXO41 FCER1A FCGBP FCGR2A FCGR3A FDCSP FEN1 FERMT1 FEZ1 FGD6 FGF7 FGFR4 FHAD1 FHIT FHL1 FILIP1 FJX1 FKBP10 FMO2 FMO5 FN1 FNDC1 FNDC3B FOXA1 FOXE1 FOXL1 FOXM1 FRAS1 FRMD3 FRZB FSCN1 FST FSTL3 FUT2 FUT3 FUT6 GABRP GALNT12 GALNT17 GALNT18 GALNT5 GAS7 GATM GBP5 GBP6 GCNT3 GDA GDPD3 GFRA1 GGT6 GGTA1 GINS1 GINS2 GINS4 GJA1 GJA3 GJC1 GMDS GMNN GMPR GNA12 GNE GNG7 GNLY GPC2 GPC3 GPD1L GPNMB GPR15 GPR153 GPR161 GPR176 GPR39 GPRASP1 GPRC5B GPRIN1 GPT2 GPX3 GRAMD1C GRAMD2B GREM1 GRIN2D GSDME GTF2IRD2B GTSE1 GULP1 GYPC H2AC8 H2BC11 H2BC9 H3C10 HAP1 HAS2 HAS3 HASPIN HAUS8 HBA2 HBB HECW1 HELZ2 HERC5 HID1 HJURP HK3 HLF HMGA2 HMGN5 HMMR HNMT HOMER3 HOPX HORMAD1 HOXA10 HOXB7 HOXC13 HOXC4 HOXD10 HOXD8 HOXD9 HPGD HROB HS3ST1 HSD17B6 HSPB7 HSPB8 HTR7 HTRA3 ICA1 ICAM1 ID4 IFI27 IFI44 IFI44L IFI6 IFIT1 IFIT2 IFIT3 IGF2BP2 IGF2BP3 IGFBP3 IGFBP5 IGFL2 IKBIP IKZF2 IL12RB2 IL1A IL1RN IL24 IL33 IL34 IL36A IL36G IL4I1 INHBA INMT INSYN1 IPCEF1 IQCJ-SCHIP1 IQGAP3 IRAG2 ISG15 ITGA11 ITGA3 ITGA5 ITGA6 ITGAX ITGB4 ITM2A ITPKA JAM2 JCHAIN KALRN KAT2B KBTBD11 KCNK5 KCTD6 KIAA0825 KIAA1549L KIF11 KIF14 KIF18A KIF18B KIF20A KIF23 KIF26B KIF2C KIF3C KIF4A KIFC1 KIT KLF2 KLF7 KLF8 KLHDC7B KLK13 KNL1 KNSTRN KNTC1 KPNA2 KREMEN2 KRT13 KRT16 KRT17 KRT4 KRT6B KRT78 KYNU LAMA1 LAMA3 LAMB3 LAMC2 LAMP3 LAMP5 LCN2 LDHD LEPR LGALS1 LGR6 LIFR LILRA6 LILRB4 LIPG LMO2 LMO7 LMOD1 LNX1 LOX LOXL2 LPCAT1 LPIN1 LRFN4 LRG1 LRP12 LRP8 LRRC15 LRRK2 LTBP1 LTF LUM LY6E LY6K LYPD2 LYVE1 LYZ MAB21L4 MACC1 MAD2L1 MAGIX MAL MALL MAMDC2 MAML3 MAN1C1 MAOB MAP2K6 MAPT MARVELD1 MATN3 MB MCM10 MCM2 MCM4 MCM7 ME3 MECOM MEFV MEIS1 MEIS3 MELK MELTF MEST MET MFAP2 MFAP4 MGLL MGP MICAL2 MINDY1 MISP3 MKI67 MLPH MMP1 MMP10 MMP11 MMP12 MMP13 MMP14 MMP17 MMP19 MMP3 MMP7 MMP9 MMRN1 MPP3 MPV17L MRGBP MSC MSN MT1M MTBP MTHFD1L MUC1 MUC15 MUC20 MUC4 MYBL2 MYBPC1 MYH11 MYO10 MYO1B MYO5C MYOM1 N4BP3 NAAA NAALADL2 NAGS NBEA NCAPG NCAPH NCCRP1 NDC80 NDRG2 NEFL NEGR1 NEIL3 NEK2 NELL2 NEMP1 NETO2 NFIA NFIX NID2 NKD2 NMB NOSTRIN NOTUM NOX4 NPBWR1 NPNT NR4A2 NR4A3 NREP NRG1 NRIP3 NTM NTN4 NUCB2 NUDT11 NUF2 NXPH4 OAS2 OAS3 OASL OCIAD2 OCLN ODC1 OIP5 OLR1 ORC1 ORC6 OSM P3H1 P3H2 P3H4 P4HA1 P4HA2 P4HA3 PADI1 PADI2 PAIP2B PALM PAQR8 PARD3B PARM1 PARP12 PAX5 PAX9 PBK PCDH1 PCDH17 PCDH19 PCDHB9 PCLAF PCOLCE2 PCP4L1 PCSK9 PDCD4 PDGFD PDK4 PDLIM2 PDLIM7 PDPN PDZD2 PGF PGM5 PHF24 PHLDB2 PHYHD1 PHYHIP PI15 PIF1 PIGR PIK3R1 PILRA PIMREG PIP5K1B PIPOX PITX1 PKDCC PKIB PKMYT1 PLA2G2A PLA2G3 PLA2G7 PLAC8 PLAC9 PLAU PLAUR PLCB4 PLEK2 PLEKHA6 PLEKHA7 PLEKHB1 PLEKHG4B PLIN4 PLK1 PLOD1 PLOD2 PLOD3 PLPP3 PLPP4 PLXNA1 PMEPA1 PNCK PNPLA7 PODN POGLUT2 POLQ POPDC3 POSTN PPARG PPARGC1A PPL PPP1R12B PPP1R14C PPP1R3C PPP4R4 PRELID3A PRELP PRKAA2 PRKAR2B PROCR PRR11 PRR15L PRRT3 PRSS27 PRSS3 PRUNE2 PSCA PSMB9 PSORS1C1 PTGER3 PTGFR PTGFRN PTGIS PTHLH PTK6 PTK7 PTN PTPRN2 PTTG1 PXDN RAB17 RAB31 RAB32 RAB3B RACGAP1 RAD51 RAD51AP1 RAD54B RAD54L RAET1E RAG1 RAI2 RALGAPA2 RARB RASAL1 RASEF RASGEF1A RBM47 RBMS3 RBP1 RCAN2 RCN3 RCOR2 RDH16 RECQL4 RERG RFC4 RGS20 RGS4 RHCG RHOU RIMS2 RMI2 RNF125 RNF150 RNF222 ROR2 RORC RPL39L RRAGD RRM2 RSAD2 RTN4R RUMY1 RUMY2 S100A14 S100A8 S100A9 S100B S100P SACK1E SALL4 SASH1 SATB1 SCARA5 SCEL SCG5 SCIN SCN8A SCNN1B SCNN1D SCRN1 SDK2 SDS SELENBP1 SELP SEMA3G SEMA7A SEPTIN3 SERPINB1 SERPINE1 SERPINH1 SEZ6L2 SFRP1 SGIP1 SGO2 SH2D5 SH3BGRL2 SHCBP1 SHF SHISAL1 SHOX2 SHROOM3 SIDT1 SKA1 SKA3 SLC11A1 SLC15A3 SLC16A1 SLC16A6 SLC16A7 SLC19A1 SLC1A1 SLC20A1 SLC25A23 SLC26A2 SLC27A2 SLC2A1 SLC2A10 SLC2A6 SLC34A2 SLC35C1 SLC37A1 SLC39A4 SLC44A3 SLC44A4 SLC5A1 SLC60A1 SLC7A2 SLC7A5 SLC7A8 SLIT3 SLPI SLURP1 SMAD9 SMAGP SMIM5 SMPD3 SNAI2 SNED1 SNX10 SOBP SOCS1 SOD3 SORBS1 SORBS2 SORT1 SPACA9 SPAG16 SPAG17 SPAG5 SPARC SPARCL1 SPATA18 SPATA6 SPC24 SPC25 SPHK1 SPINDOC SPINK5 SPINK7 SPNS2 SPOCD1 SPP1 SPRED3 SPRR3 SPRY4 SSBP2 ST3GAL4 ST6GALNAC1 STAT1 STC2 STEAP1B STK39 STMN1 STON2 STX1A SUGCT SULF1 SVIP SYBU SYNDIG1 SYNGR1 SYNGR3 SYNPO2 SYT1 SYT8 SYTL4 TAP1 TBX18 TC2N TCEA3 TCN1 TCP11L2 TDO2 TEAD2 TEDC2 TENM2 TENM3 TENT5C TESC TF TFRC TGFB1 TGFBI TGFBR3 THBS2 THSD1 THSD4 THY1 TICRR TIGIT TIMELESS TJP3 TK1 TLCD4 TLE2 TLR3 TLR5 TM4SF19 TM7SF2 TMC4 TMC5 TMC7 TMEM125 TMEM132A TMEM132B TMEM158 TMEM178B TMEM184A TMEM220 TMEM45B TMEM8B TMPRSS11A TMPRSS11E TMPRSS2 TMSB10 TMT1A TNC TNFAIP6 TNFRSF11A TNFRSF12A TNFRSF18 TNFRSF19 TNFRSF4 TNFRSF8 TNFRSF9 TNIP3 TNNT3 TNS1 TNS2 TNXB TONSL TOP2A TP53INP2 TPBG TPX2 TREM1 TREM2 TRIL TRIM59 TRIP10 TRIP13 TRNP1 TROAP TRPM2 TRPV3 TSGA10 TSHZ2 TSPAN10 TSPAN12 TSPAN6 TSPOAP1 TTC22 TTC9 TTK TTN TTYH3 TXLNB TXNIP TYMP UBE2C UBE2L6 UBE2S UBE2T UBL3 UCN2 UHRF1 ULBP2 UPK3B USB1 USP18 VAV2 VCAN VIT VSIG1 VSIG10L VWA5A WARS1 WDHD1 WDR31 WFDC2 WNT2 WNT7A WNT7B XAF1 XCL1 XRCC2 YEATS2 ZBTB16 ZFP92 ZG16B ZIC2 ZNF114 ZNF132 ZNF185 ZNF385D ZNF423 ZNF429 ZNF43 ZNF469 ZNF493 ZNF568 ZNF608 ZNF662 ZNF677 ZNF717 ZNF737 ZNF844 ZNF880 ZSCAN18 ZWINT
